Paper: PMC7597663
Gene lists read by software from the paper's tables and supplementary files (Rummagene). Names were converted to human gene symbols, whatever the organism studied; row order is not kept.

Column: mmc1.xlsx-Table_S3-gga03010_Ribosome
Caption: Supplementary Tables 1–3
Genes (56): RPL10A, RPL12, RPL13, RPL14, RPL15, RPL18A, RPL19, RPL22, RPL23A, RPL24, RPL26L1, RPL27, RPL27A, RPL29, RPL3, RPL30, RPL31, RPL34, RPL35, RPL35A, RPL36, RPL37, RPL37A, RPL38, RPL39, RPL4, RPL5, RPL6, RPL7, RPL7A, RPL8, RPL9, RPLP1, RPS10, RPS11, RPS12, RPS14, RPS15, RPS15A, RPS16, RPS17, RPS2, RPS20, RPS21, RPS24, RPS25, RPS27A, RPS29, RPS3, RPS3A, RPS4X, RPS6, RPS7, RPS8, RPSA, UBA52

Column: mmc1.xlsx-Table_S3-gga00190_Oxidative_phosphorylation
Caption: Supplementary Tables 1–3
Genes (54): ATP5F1A, ATP5F1C, ATP5MC3, ATP5ME, ATP5PB, ATP5PD, ATP5PO, ATP6V0A2, ATP6V0E1, ATP6V1B2, ATP6V1C1, ATP6V1D, ATP6V1E1, ATP6V1G1, ATXN3, BRAT1, COX17, COX4I1, COX6A1, COX6C, COX7A2L, COX7C, COXFA4, NDUFA1, NDUFA11, NDUFA2, NDUFA6, NDUFA7, NDUFA8, NDUFAB1, NDUFB1, NDUFB10, NDUFB2, NDUFB3, NDUFB4, NDUFB5, NDUFB6, NDUFB8, NDUFB9, NDUFC1, NDUFC2, NDUFS1, NDUFS6, NDUFS8, NDUFV1, NDUFV3, PPA1, SDHA, UQCR10, UQCR11, UQCRC1, UQCRFS1, UQCRH, UQCRQ

Column: mmc1.xlsx-Table_S3-gga04110_Cell_cycle
Caption: Supplementary Tables 1–3
Genes (28): BUB1B, BUB3, CCNA1, CCNB2, CCNH, CDC14B, CDC16, CDC20, CDK1, CDKN1B, DBF4, FZR1, GSK3B, HDAC2, MAD2L2, MCM6, PTTG1, RAD21, RBX1, SKP1, TGFB2, WEE1, YWHAB, YWHAE, YWHAG, YWHAH, YWHAQ, YWHAZ

Column: mmc1.xlsx-Table_S3-gga03050_Proteasome
Caption: Supplementary Tables 1–3
Genes (13): PSMA1, PSMA3, PSMA4, PSMA7, PSMB4, PSMB7, PSMC1, PSMC2, PSMD1, PSMD14, PSMD7, PSME3, PSME4

Column: mmc1.xlsx-Table_S3-gga03040_Spliceosome
Caption: Supplementary Tables 1–3
Genes (23): CDC40, CDC5L, CRNKL1, CWC15, DDX5, DHX15, EIF4A3, HSPA2, HSPA8, NCBP1, PHF5A, PRPF40A, RBM25, RBMX, SF3B1, SNRPA1, SRSF1, SRSF10, SRSF6, SRSF7, THOC2, TRA2A, TRA2B

Column: mmc1.xlsx-Table_S3-gga04114_Oocyte_meiosis
Caption: Supplementary Tables 1–3
Genes (22): AURKA, CCNB2, CDC16, CDC20, CDK1, MAD2L2, MAPK1, PLCZ1, PPP1CB, PPP1CC, PPP2CA, PPP3R1, PRKX, PTTG1, RBX1, SKP1, YWHAB, YWHAE, YWHAG, YWHAH, YWHAQ, YWHAZ
